Paper: PMC10292575
Source: Rummagene, which extracts columns of genes from supplementary tables. Genes are given as human symbols even where the study used another organism, and not in the table's order.

Column: str-53-2038-s002.pdf-0-Unnamed_0
Genes (7): EXOSC1, EXOSC10, EXOSC2, EXOSC6, EXOSC8, EXOSC9, MRPL28
